Paper: PMC5876643
Source: Rummagene, which extracts columns of genes from supplementary tables. Genes are given as human symbols even where the study used another organism, and not in the table's order.

Column: cancers-10-00068.nxml--Genes
Caption: at the mRNA levels (Figure 2B) (primers used for this experiment was shown in **Table 1**)  Forward and reverse primer sequence of genes chosen in this studyBiPCHOP/GADD153ATF4PERKEIF2S1E-CadherinMMP2MMP9
Genes (5): ATF4 EIF2AK3 EIF2S1 MMP2 MMP9
